Gene lists read by software from the paper's tables and supplementary files (Rummagene). Names were converted to human gene symbols, whatever the organism studied; row order is not kept.

Genes (6): CCND1, CDK1, CDK6, DPP3, GAPDH, PIK3CA
Column: 41419_2021_3796_MOESM2_ESM.docx-1-Antibody_Name
Caption: After the tissue sections were dewaxed, rehydrated, and blocked, the primary antibody (Table **S1**)  Table S1

Paper: PMC8141054
